Paper: PMC8379808
Source: Rummagene, which extracts columns of genes from supplementary tables. Genes are given as human symbols even where the study used another organism, and not in the table's order.

Column: 12935_2021_Article_2149.nxml--Target
Caption: Cancer is one of the main causes of human deaths worldwide, with an estimated **1**  Molecular targets of miR-132 during tumor progressionsHN1FOXO1miR-132PTENSOX5TTKSIRT1SHHBMI1FOXA1E2F5USP9XLAPTM4BYAPGLUT1PEA15CSDE1TUSC3SOX4TGFβSMAD2CDH2, VIMERK1CD44, FN1MUC13ZEB2CCNE1
Genes (23): BMI1, CCNE1, CSDE1, E2F5, FOXA1, FOXO1, JPT1, LAPTM4B, MAPK3, MUC13, PEA15, PTEN, SHH, SIRT1, SLC2A1, SMAD2, SOX4, SOX5, TTK, TUSC3, USP9X, YAP1, ZEB2
